Source: Rummagene, which extracts columns of genes from supplementary tables. Genes are given as human symbols even where the study used another organism, and not in the table's order.

Genes (90): GNAQ, PTPN5, DPYSL2, PITPNA, TUBB2B, FGFR1, NTRK2, RPL4, GPR37L1, GOT2, SNRNP70, DDX3X, RMDN1, RPS2, EEF2, ATP2B1, DDX27, RPL6, ERBB4, RPS24, KCNJ10, MET, PLD2, TUBB3, GNAI2, INSR, PRDM2, MAP2, BEGAIN, VDAC1, CMAS, DNER, CKB, AP2B1, NPLOC4, CPSF6, GPRC5B, EPHA4, PSAT1, ZDHHC20, CILK1, COPA, SRSF1, CFL1, MOB4, DLG2, GLUD1, ATP1A1, PABPC1, VTA1, PARD3B, CSNK1A1, TUBB2A, GOT1, PIK3C2A, RAD21, PNPLA8, IDH3A, PABPC4, USP14, RBM8A, PLD3, ALDOA, DOCK4, HGS, PDGFRB, PLPPR4, MAPK9, RABGAP1L, NYAP1, HIPK1, PLCB1, RPSA, SYN2, TIMM50, SLC38A2, MAPK8, DYRK2, FRMD4A, CACNA1A, SYNGAP1, VPS36, CPD, HSPB1, TTN, FER, MAPK15, GPR158, CALM1, MAPK7
Column: v1.xml-Table_3-Gene

Genes (80): RBM8A, PABPC1, GLUD1, GNAQ, RPSA, SNRNP70, PLD3, ABL1, PLPPR4, FER, PDGFRB, PABPC4, ALDOA, GPRC5B, MAPK8, SLC38A2, AP2B1, MOB4, BEGAIN, GOT1, RPL4, GPR37L1, CILK1, VTA1, SYN2, DOCK4, FGFR1, CFL1, CSNK1A1, IDH3A, CPSF6, RPS24, DPYSL2, TUBB2B, MAP2, DYRK2, TUBB3, NPLOC4, DNER, TTN, COPA, PLCB1, HGS, ERBB4, ATP2B1, RABGAP1L, MAPK9, CKB, DDX3X, VPS36, PLD2, EEF2, CPD, NYAP1, MAPK7, DLG2, MAPK15, GOT2, FRMD4A, RMDN1, RPL6, ATP1A1, ZDHHC20, TUBB2A, KCNJ10, EPHA4, PNPLA8, CMAS, RAD21, SYNGAP1, TIMM50, GNAI2, NTRK2, HIPK1, CALM1, PITPNA, GPR158, CACNA1A, DDX27, RPS2
Column: v1.xml-Table_4-Gene; v1.xml-Table_5-Gene

Paper: PMC10184881
